Source: Rummagene, which extracts columns of genes from supplementary tables. Genes are given as human symbols even where the study used another organism, and not in the table's order.

Genes (5): FADD PARP1 ERBB3 GZMB NOS1
Column: 1477-5751-4-7.nxml--Microsatellite
Caption: The statistical evaluation of 202 microsatellite markers in **1**  Microsatellites with significant differences (p < 0.05) in allele frequencies between MS patients and controls when screened using pooled DNA samples. No correction for multiple testing was applied hereNOS1NFκB2FADDGZMBERBB3NGFβADPRT

Paper: PMC1215511
